Gene lists read by software from the paper's tables and supplementary files (Rummagene). Names were converted to human gene symbols, whatever the organism studied; row order is not kept.

Genes (10): BNIP3L, DNMT1, FKBP4, HDAC1, HDAC2, HDAC3, HDAC8, NUP62, PPP5C, PTGES
Column: 41419_2023_5676_MOESM1_ESM.docx-0-Target_gene
Caption: 6000 real-time system (Corbett Research, Mortlake, Australia) using a variety of mRNA primers (Table **S1**)  Supplementary data, legends, and data

Paper: PMC9943853
